Paper: PMC7174682
Gene lists read by software from the paper's tables and supplementary files (Rummagene). Names were converted to human gene symbols, whatever the organism studied; row order is not kept.

Column: fpsyg-11-00620.nxml--Unnamed_0
Caption: **Table 2**  Descriptive statistics for all variables at all time points (M ± SD)IQPARANDCSCEIDI
Genes (5): SLC4A1, RAN, DCX, ERMAP, SERPINB1
